Paper: PMC12045602
Source: Rummagene, which extracts columns of genes from supplementary tables. Genes are given as human symbols even where the study used another organism, and not in the table's order.

Column: develop-152-204619-s1.pdf-6-Gene_name
Genes (6): TOP1 ERVFRD-1 SRY CYC1 ERVW-1 GCM1
